Paper: PMC7875906
Gene lists read by software from the paper's tables and supplementary files (Rummagene). Names were converted to human gene symbols, whatever the organism studied; row order is not kept.

Column: JCMM-25-1546-s002.docx-0-Primer_Name
Caption: and analysed with CFX96 Real‐Time System (Bio‐Rad). Real‐time primer sequences were listed in Table **S1**  Table S1  Click here for additional data file
Genes (15): ABCC4, ALDH1A3, BCAT1, DLX1, HOXC4, IGFBP3, KLK2, KRT19, NKX3-1, ST6GALNAC1, STK39, THBS1, TM4SF1, TMPRSS2, UGT2B17
